Source: Rummagene, which extracts columns of genes from supplementary tables. Genes are given as human symbols even where the study used another organism, and not in the table's order.

Genes (82): AGR2, AP1M2, ATP1B1, CBLC, CD19, CD22, CD37, CD53, CD79A, CD79B, CDH1, CDH3, CLDN3, CLDN4, CLDN7, CRB3, CXCL14, DSG2, DSP, DTX1, ELF3, EPCAM, ERBB2, ERBB3, ESRP1, EVPL, FCRLA, FXYD3, GPRC5A, IRAG2, IRF6, IRF8, IRX3, JUP, KLF5, KRT14, KRT18, KRT19, KRT5, KRT7, KRT8, LAD1, LCN2, MAL2, MMD, MS4A1, MUC1, NHSL3, PDZK1IP1, PERP, PKP3, PLEK, PLPP2, PPL, PROM2, PRR15L, PRSS8, PTPRC, RAB25, RASSF2, S100A14, S100A2, SACK1H, SCNN1A, SDC1, SERINC2, SFN, SLC44A4, SLC6A8, SPDEF, SPINT1, SPINT2, TACSTD2, TCEA3, TCL1A, TFF3, TMC4, TMEM125, TMEM54, TSPAN1, VNN2, WFDC2
Column: mmc2.csv--Table_S1_List_of_87_Statistically_Significant_Differentially_Expressed_Genes_DEGs

Paper: PMC11791267
